Paper: PMC12603141 (part 3 of 3)
Gene lists read by software from the paper's tables and supplementary files (Rummagene). Names were converted to human gene symbols, whatever the organism studied; row order is not kept.

Column: 41598_2025_22937_MOESM2_ESM.xlsx-Table_S17-Unnamed_5
Genes (1420): AQP3, ANKRD40, DKK3, YJU2B, CPSF1, ARHGAP11B, VASP, DNTTIP1, PLEKHF1, ZNF248, MFNG, HSPA4, CLN6, FOSL1, RNF207, MDK, AGFG2, VAMP8, SPTAN1, UBE2D3, CSTB, DIABLO, NHSL1, PLEKHA5, HOXB3, ICAM4, SARNP, SSB, DBR1, TJP2, PLXNB2, AKTIP, SARAF, PTPRU, ZNF75D, MRPS21, ARRB2, HACL2, THEM4, EHD2, KICS2, MORC2, SMIM30, STMN1, NR2F2, FIGNL1, ERO1B, IRF8, CCDC51, ALKBH4, NQO1, APOBEC3F, LIMD1, RGS10, THAP1, CCDC146, TET3, HSPD1, ECE1, PHRF1, BCL2L11, APLP2, GBP3, NME1, ACTB, KCNMB4, KBTBD6, TMTC2, RPL29, IDH2, URB1, ATRN, KPNA2, OBI1, OAZ1, GPD1L, SUSD3, SLBP, ABRACL, CMPK2, ZNF90, CRIP2, MED24, RPS21, SMDT1, HMGB2, ZCCHC2, RAB30, A1BG, SPRY1, LRATD1, ERO1A, ITPR3, SEC61B, PPP1R13B, DDOST, TSPAN14, POLE, NSL1, MTSS1, RNF126, ODF2L, DMKN, SPINDOC, NDUFB3, SLC15A3, TFPT, CLIC2, ATP2B4, SLC25A3, KRT19, DGKQ, BABAM1, H4C11, SNX8, BTN3A1, CSTF2, PRICKLE1, RRAGC, APCDD1, ID3, WNT10A, ATP6V1E1, FBXO2, PYCARD, LTA4H, TESC, CHMP7, HMGB1, CSNK1G2, RUBCN, OSTM1, CASP1, RASA2, ITGA3, MTFP1, UNG, TPM1, SAFB, CATSPER2, RAB11FIP1, TRABD, EPRS1, PITPNM1, SMOC2, PCSK7, ATP6V1B2, LYL1, CCNB1, PIK3C2A, C1orf54, PARVG, CTSB, TCF4, SACK1H, ABLIM1, GIMAP7, RFXANK, E2F3, TMT1A, AKAP17A, RALBP1, TAOK3, REEP4, PRMT1, EPSTI1, IL7R, C12orf75, CA11, TPI1, TANK, TIMP1, HSP90B1, MCTS1, PAFAH1B3, LAMA5, CCDC112, CIRBP, GID8, NUP62, MRPL39, EMP3, ZBTB45, DTX2, CC2D1A, CCNQ, UBE2S, ESYT1, ANXA2R, CD320, RAB3A, NIPA2, PAQR8, CENPK, CHMP5, ANKLE2, CDC25B, ENC1, SLC40A1, TCN2, BBC3, CEP78, ZNF184, MMS22L, MRPL23, DUSP10, VOPP1, PTPRC, ENY2, TAGLN, MSRB3, AP3M2, EXOG, SETD3, CASKIN2, TBC1D14, INPP4B, MIB2, CCL4L2, FDX1, CKS1B, FOXK2, HYAL2, KIF20B, GPNMB, PTPRF, RIC3, EYA3, DOP1B, ZNF135, RAP1A, RNASEH2A, EPHB2, CSNK2A1, ACAA2, GAMT, RECQL5, USP39, TPBG, TCOF1, EEPD1, PRX, CNPY3, RNFT1, MEF2D, PLEC, PDGFRB, TPGS1, ARHGEF7, CCDC8, USP1, PARD6B, NDUFA13, CEBPD, OLFM2, VLDLR, CLCN5, POLM, SLC66A3, CENPM, PDSS1, SOD1, ACSF2, RGCC, TBCA, MR1, TCEANC, PYGB, ACP2, TOR1AIP2, RAP1B, HM13, SQSTM1, RENBP, ZNF710, MAP2K1, CENPF, ORC6, S100A11, TAPBP, LSM4, NFKBIE, PTTG1IP, INHBA, ZNRF1, COL6A1, OBSCN, LAP3, TPM4, PHF11, CCDC50, RPL28, SLC39A10, LMNB1, KCTD12, LGALS8, NOSIP, FBXW5, PTK7, HUS1, ITSN2, SHISA4, EPHA2, ATG2A, OSGEPL1, EFNA4, SRSF6, F11R, STX10, TBC1D2, SMS, PSMB8, HPS3, ZNF704, SMAD2, NAGK, VCAN, AKAP10, TMEM123, PRRX1, ZNF566, STAT1, PPP2R2A, SELENOK, TRMT61B, CKAP2, CLU, PARP1, RPP25, ZNF558, RAB11FIP4, G3BP2, SP2, SIPA1L3, RNPEPL1, UBA6, AAK1, BAZ2A, ZNF182, CFB, HK2, ALAS1, OSBPL8, MLLT3, UQCRC2, SEC11C, ACO2, DHX30, LMCD1, SMTN, BUB3, KEAP1, ARSB, TMEM79, SPTBN1, VARS1, NELFA, PAAF1, TMBIM6, TCF7, BAX, NUPR1, NAA25, ERICH1, TFIP11, MZT2A, CDK1, MSLN, GFUS, GPR108, MRPS6, SH3KBP1, LBH, IFNAR2, COMMD8, ATP5PO, ATP5ME, PTBP3, RBM17, ACSL1, PTGES, TSEN15, KRABD3, RELL2, NEIL2, ICAM3, FNTA, SH2D4A, SLC35E1, KLHL28, HSD17B12, DDX55, MROH6, FBXL8, NPAS2, UCHL3, SGCB, MDH1, DPH3, SULT1A3, RACGAP1, CDK6, TRAF4, ZNF787, GDF15, RAB5IF, C19orf53, C12orf43, DMD, PPP1R13L, SULF2, R3HDM4, LSP1, ACTR2, EMP2, CAB39, GLOD4, OGN, PPP1R12B, SMPDL3A, SDCCAG8, WWTR1, YARS1, TMPO, EDN1, ARMH3, ID1, PLEKHA2, FIRRM, PDHB, FANCA, MLF1, TSN, FAM43A, FLT3LG, PRC1, DGKA, LENG1, TBK1, PSMB10, BCAM, SP110, ADAR, DCPH1, PGPEP1, MCM8, TRMT1, GPHRA, HTRA1, ASS1, MYL9, PDPN, ADAM8, CCDC25, AK4, PBX1, TAP1, COX20, CHN1, PTPN23, FBXO5, GAS7, CFAP20, SNRPE, NCK2, CPXM1, KBTBD7, CITED4, GLTP, ZNF426, DUS2, NFIL3, FBXO6, RGS19, SRPX, KRABD5, MPP1, TNFRSF10A, SYCE1L, TK1, ERAP2, TGIF1, CHST12, TPM2, PRMT2, MAGED2, KCNN4, RNF11, SAMHD1, DHFR, IKBKG, LPAR6, KAZN, CYB561D2, CDKN3, SLC35A3, COG2, ZEB2, DDX3X, C21orf91, ZFAND3, ZWINT, ATP9A, RAB3IP, PRRT2, TAF5, OSBPL11, RHOG, MAP1S, OSTF1, TRADD, SLC37A1, LY96, TARS1, SREBF1, EPB41L3, GABARAP, ORMDL3, SFXN3, LRRC1, SPRED1, PAN3, VPS37C, CDK2AP1, REPIN1, SIPA1L1, RPL24, SLC12A7, PPT2, NHERF2, EPB41L1, EPHX1, FBXO44, ZNF439, DAZAP2, RPE, SLC31A2, CACUL1, RPLP0, SLC15A4, TOR2A, TMEM209, CLSTN3, NDFIP2, EIF4A1, TM2D2, HDAC9, HNRNPUL1, VPS13A, MTF2, GMEB2, GMPR2, PFKL, DBNL, PHACTR4, SKAP2, FBXL6, BMP4, VWA5A, SLC31A1, SPATS2L, PKP2, S100A4, SCGB2A1, ICOSLG, HOPX, RELB, SLC7A1, COL16A1, ERGIC3, GLYCTK, EGFR, ARMCX6, PKN1, CERS4, FBH1, DHRS3, NACC1, METTL4, FANCM, TSC22D4, RCC2, RAB13, MYO9B, CHERP, TNK2, SPP1, LAMB2, IRF7, DTYMK, UACA, ZNF354C, MRPS26, EBLN2, KLHDC8B, TIMM17A, FCHSD1, BCDIN3D, PDLIM3, NDUFA7, SRD5A1, KIF22, CPVL, DEGS1, PIK3IP1, PGM3, APOL3, NAPA, IFT172, BRD3, DFFA, PCYOX1, TSPAN13, SIPA1, WNT5A, TECPR1, LFNG, B4GALT2, MBD2, POLG, INPPL1, NUB1, HLA-C, AKT1, CCDC85C, HLA-A, MGAT1, GIPC1, RBMS3, GPC4, AP4E1, NFKBID, SNAP47, MGST1, NAV1, NFKBIB, PRRC2C, HOXB7, PLXNB1, PPP2R5A, CCNDBP1, CRNKL1, RASGRP2, DYNC1H1, SNX6, RASA3, TEP1, U2AF1, RRP7A, SELENBP1, SAR1A, GYG1, TLE3, TRIM73, KRR1, GPM6B, LSM6, TECR, SRRM1, GLUL, S1PR1, MTREX, PHYHD1, CAMK1D, RBPJ, GPC1, ITPA, CAPZA1, TCEA3, UFD1, MAPKAPK3, TP53INP1, FOS, GTF2H5, C6orf132, FAM193B, SNRPB, MBOAT2, CHTOP, LRRFIP1, AURKAIP1, PIK3CD, S100A13, PAK1, CADM1, GNS, WDR18, CAV1, CNN1, F2R, DGKZ, IGF2BP2, PCBP2, RRP36, RASGEF1B, GBP2, F8A1, ITPK1, SYP, GMIP, GART, MFAP1, TALDO1, WASF2, MTG2, EPAS1, THBS1, ZSWIM4, AP2A1, RBL1, TACC3, SFRP1, BAG5, PDP1, GLRX, FBRSL1, ABR, MRTO4, IL4I1, VAMP1, RAP2C, PGAP6, RAP1GDS1, SDE2, DYRK2, CYBA, COX7A2, FBLN2, SGTB, OAS3, MEST, TTF2, POLD4, MAP4K4, TPST2, DVL1, MOB3B, CCDC14, THRA, RAD21, SEZ6L2, SLC25A37, SIKE1, AGPAT5, COLEC12, TYMS, CORO1B, PSME1, BRD4, SPPL2A, BTBD3, ZNRF2, TSPYL5, RAB20, RHOA, TMEM69, CCND3, ADPGK, AKAP8L, YWHAZ, ARL6IP1, PEX19, ANAPC10, UBE2W, UBE2B, WRAP73, PTK2B, FDFT1, TPP1, BDH1, SLC2A3, CHCHD7, PDGFD, PCBP1, RASSF7, MAN2B1, SRP9, NAIP, SMAGP, PANK3, ZSCAN9, KIF3B, DRAM1, UBE2M, INTS3, STXBP2, SLC12A2, MAMSTR, FAM89B, LDHB, RGS2, SET, TMEM164, AHCYL1, CHMP1B, GTPBP6, HSPB6, G6PC3, RNF213, UXS1, ARHGEF2, PLEKHG3, OAS2, FGGY, COL9A2, ABAT, PLCD3, UCK2, NUDT1, IRF2BP2, SIRPA, DOCK8, TMEM140, LGALS9, SOAT1, ARL6IP6, RNF34, TFAP4, MUC1, DAXX, MITD1, SORL1, CLEC2B, VCPIP1, CTSZ, RCAN3, ZCCHC4, GSTO1, ARIH1, PHACTR2, CAP1, FGF18, BPNT2, HPS1, CMTM8, KLF9, IRGQ, SPOCK2, GIMAP4, SCARA3, ATP13A2, POLD1, EML2, TUBB, LSM1, OTUD4, IL32, ABHD15, HIBCH, NCK1, TEAD4, CNEP1R1, KLHL20, FES, ZFP36L1, JPT1, ARMC1, R3HDM1, KDM5B, ALCAM, ENDOD1, SRGAP3, GSTM2, SZRD1, TMEM65, EHMT2, TRAK2, ZNF282, SLFN5, COX7C, SLC17A9, PACC1, CCNE1, NT5C3A, PRDX2, DXO, OTULINL, ANXA3, UBE2C, CLIC3, STK39, RAB14, TRIOBP, EPS8L2, TTLL4, ITM2C, FBXO17, RFNG, CD68, JUND, NT5C2, HOXB2, B4GALT5, HMGN2, ATP1B1, ZNF510, POSTN, TUBB4B, TWF1, NUCB2, GNAI2, M6PR, TLE5, EMX2, ZBTB38, PRKRIP1, SBF1, RPS6KA1, ZNG1B, CHMP4A, PICALM, FABP5, CENPN, KLHL23, CCDC28A, ATP5MC2, TPM3, LDB2, PPP3CA, PHF19, NCOA4, JMJD1C, AMOT, IFI6, MX2, DMAC1, LAMC1, GALM, FZD6, CDKN1C, RBM38, TNFRSF10B, CBFB, SCRIB, H2AZ1, HDGF, CFD, UBE2H, NUSAP1, BCL2L1, CCDC107, USP4, IFI35, PIGM, FMNL2, HERC4, SDC3, SNRPN, CPD, PFKFB2, CDC37, PDK1, GM2A, MBNL1, VPS26C, SLC3A2, SLC12A8, MAF, TSEN54, CASP2, CXXC5, PPP2CB, PCK2, TFB2M, ATP6V1G1, C1QA, H2AZ2, MAD2L1, UBB, SLC38A6, SRF, PER3, LTB, TRIM59, TUT7, NDRG2, NDUFB7, CDCA4, CTSD, IFITM1, TUBGCP2, PARPBP, TWF2, RNASET2, TPRG1, TRMT2A, PCED1B, KIAA0586, MUC16, ARPC2, NXF1, CDC123, SCG5, SMIM22, ARPC3, ABCA1, ZNF677, KNSTRN, HPSE, RANBP10, NCAPG2, PLBD1, COX7B, CYRIB, TOMM40, PRKCD, NOL4L, IFI44L, RFX5, MCOLN1, CPAP, SELENOH, EXTL3, LASP1, DTNBP1, RBM7, DDX60L, RPL39L, DDX21, ZNF550, MYEF2, ZNF121, COTL1, PIK3AP1, DGKE, PRKCZ, SYNE3, SLC30A1, AK2, PRKD2, CTDNEP1, LTBP1, CKS2, EGR2, PCBD2, NHERF1, H1-4, PRR5L, ALDH3A2, NFKB1, LRRC61, ARL2, CDK11A, RB1, RAD18, PTTG1, DCP1B, CD7, TRAPPC14, MFGE8, MACROD2, SLC25A19, IL27RA, PDHX, GNPTAB, CBL, BICC1, PLXND1, NIPA1, ATOSA, ATP5IF1, PLCE1, KIFAP3, CXXC1, MOB1A, HOOK2, MCM7, ZNF385A, CINP, PEG10, MEX3A, PTPN12, APOC1, PCGF1, APOL1, TSNAX, SUMO3, TMEM41A, FKBP1A, HAPLN3, EGFL7, ZDHHC13, SLC11A1, RBM8A, ASRGL1, ARHGAP4, BCAT2, CD82, NHSL3, SLC29A1, ABI1, H4C3, NDUFV3, NELFCD, DENND2D, MYO5A, HEG1, PRDM1, MYADM, MTPAP, CCT5, ZNF830, VSTM4, PIM2, PROSER1, B2M, NECAP2, ENPP4, ZBTB14, TGFBR2, SDHD, ARPC5, RHOU, ARHGEF3, HAGHL, PTGER2, NOP53, ENO2, MAP3K13, DPAGT1, NPL, CENPU, CEP68, GGH, CSE1L, IKBKE, NUDT19, CLDN7, NBPF10, XRCC5, TRIM14, DAG1, POLR3F, SMC4, GMEB1, MYH10, IFITM3, TBC1D17, PPDPF, GRAMD1B, GRK6, MAT2A, EFNB1, ASXL2, SHFL, UBE2J1, DAB2, TRIM21, SERPINB8, C2CD2, TNS1, FXYD5, CLIC1, MLPH, C1orf56, ELF3, ALYREF, EED, FASTKD5, UTP18, MILR1, HMGN1, FTL, CRIM1, ACTR3, CFLAR, TOR1B, PXN, SLC75A1, IMPA2, CABIN1, FLNA, SMG5, MYL12B, HSPE1, TLE4, SYNPO, POLR3GL, CREG1, CD83, HLA-DMB, ITGA1, AIP, EEF1G, PPP4R1, ECHDC3, CLSPN, PDGFC, PSMF1, ANKRD13A, PODXL, TBPL1, ATP6V1C1, HSH2D, EIF4EBP1, CLK4, HLX, ACBD5, NCEH1, CHORDC1, IPMK, NDC80, YIPF2, TCERG1, NOP58, NDUFS2, AGRN, THOP1, MSL3, DDIT3, ECI1, HVCN1, HAT1, NFS1, MTSS2, RNF130, MAGI1, CACYBP, RBX1, CALM3, TNFRSF25, DMXL2, ARPC5L, SNX25, NUDCD1, PSMB9, HOXB4, MFSD6, MMP2, SPEG, PDE6B, EPS8L1, CAPN10, ATAD5, SNX10, COL18A1, GIMAP1, SRBD1, POMP, PTGS1, NFATC3, APEX2, ARID5B, CLSTN1, PALMD, GHITM, DAPK2, MXD3, ZNF101, ZNF592, TRIM38, EEF1AKMT2, AHSA1, RAP2B, CNDP2, RAN, ARF5, LAIR1, TLN1, RASSF3, CTDSPL, MAP4K2, SIK1, MAZ, RFWD3, INSR, ARHGAP10, LRBA, AIF1, DNAJC7, ATP6AP1, CNNM4, YWHAB, PPP1R12C, ATF5, TRABD2A, LIPA, S100PBP, RAD23A, SAC3D1, TIMM23B, ECT2, NFKBIA, FAM162A, MTIF3, RALGPS2, ORMDL1, CYP27A1, SCAP, NSMCE4A, FAM20B, PPT1, CLIP4, SNRPB2, CUL7, NSF, OCEL1, GPX1, PPME1, RPL37, TIAM1, MAP1LC3B, GBP4, STING1, NR1H2, H3-3A, LARP4B, SNAP23, LDLRAP1, PTPN6, CBX8, NAA20, DNAJB9, CD4, PTMA, KIAA0930, RPL35A, RMDN3, BRI3BP, GRB2, KIAA1217, CREBL2, ST6GALNAC4, CENPW, CAPZA2, BMF, SMIM1, C2, AURKA, GSK3B, MCM3, DCTN1, ARRDC3, DDX27, DCLRE1C, LMO7, PIM1, ZDHHC18, PHGDH, C1orf21, ADM, PRMT2IP, NR4A2, RASAL3, CUL1, CTSL, CNOT7, ADA, N4BP2L2, PLSCR4, CENPH, TYRO3, PASK, CCDC34, SPINT1, RHOT2, UBE2T, TBCD, CHFR, GATAD2A, DCAF6, CASZ1, GNAS, NOC4L, LGALS1, SAMD1, SHMT2, DHX16, USP22, HSF4, GSTK1, MYL12A, FAM91A1, STK17B, NOL12, XPO6, PARP9, TTC39B, TSC22D1, STMN3, CORO1C, HAPSTR1, PSAP, DUSP11, THBD, PPFIBP2, PKM, SLC25A25, CAST, DSTN, CCT8, LEPR, PLTP, MAPK1, RABGAP1L, GRK2, PPP1CB, INF2, ZNFX1, POLR3K, XAF1, SRSF10, PPIE, MIEF1, NXN, VMA12, FRMD4B, SUSD1, C19orf25, FAM20C, PDK3, SPDL1, WDR6, LAPTM4A, LY6G5C, THYN1, HS6ST1, ACTA2, LUC7L2, RAMP2

Column: 41598_2025_22937_MOESM2_ESM.xlsx-Table_S17-Unnamed_8
Genes (176): KLF3, PPARD, TGIF1, MXI1, KLF5, TFEB, LEF1, ZBTB33, ETV6, EGR2, DBP, ESRRA, NR1H3, SOX4, RELA, MEF2C, STAT1, BACH1, YY1, KLF7, GMEB2, TCF4, FOXC1, FOXO1, PLAGL2, FOXJ3, STAT5B, TEAD2, HSF1, EGR3, GATA3, BHLHE41, NR2F1, NFIL3, KLF6, DDIT3, ETV2, PRDM1, SOX13, ZNF569, NR1D1, E2F6, UBB, MIOS, ZBTB14, KLF9, CHD2, TAF7, NFYC, TF, NFKB2, KLF8, SETDB1, TAF1, TEAD1, ZNF768, RELB, USF2, ATF3, RUNX1, POLE3, IRF7, CREB5, ATF6B, NR1H2, ZSCAN2, PBX3, SIRT6, HLX, TEAD3, SIX5, NFE2L3, ELK3, STAT2, ATF4, MEIS1, CREB3, IKZF1, UQCRB, IRF3, ZNF76, ZNF281, SNAI1, ETV7, HOXB7, MAF, JUN, ARNT, FOXO4, GTF3C2, ELF4, HIC1, MLX, CEBPZ, TCF7, HIVEP3, ETS2, RFX5, MAX, SETBP1, REST, KLF10, FOS, TEF, CREM, MESP1, SP2, ZNF585A, SOX17, ELF3, ARID5B, GATA6, RFX2, FOSB, USF1, RXRA, BRF1, NFYB, ATF1, ZNF274, YBX1, ZNF182, MAFK, MXD4, ZNF814, HOXB4, ZBTB7B, MYC, ARID3A, FLI1, CEBPG, NFYA, BACH2, RBPJ, ZFP1, PBX4, TEAD4, RUNX3, MAFG, GTF2B, E4F1, MITF, MAFF, MSC, IRF8, CREB3L2, FOXP1, MAFB, ATF5, GABPB1, NFATC4, FOXO3, PATZ1, BRF2, SNAI2, CREBL2, KLF16, FOXN3, CERS2, NR2F6, XBP1, RREB1, ZEB1, HDAC2, BATF3, FOSL1, ZNF467, TP53, HMGB3, KLF12, E2F3, ETV5, RUNX2, PSMD12, ELK1, NFKB1

Column: 41598_2025_22937_MOESM2_ESM.xlsx-Table_S17-Unnamed_9
Genes (1586): ITPKC, GART, ENO1, SERPINH1, VCAN, GCHFR, GRAMD1B, TNS3, HLA-B, CADM1, NID1, BAX, PCNP, GIMAP4, PSMB8, COL27A1, MYADM, NOP53, HEG1, NDUFAF8, PTTG1, CNN3, ORMDL3, HTATIP2, BIK, CXCL16, TUT7, COLEC12, LAIR1, ZCCHC4, LACTB, FGF18, NR1D2, CALM2, WNT2B, SH3PXD2B, MORC4, ROCK2, ANKDD1A, IL32, CPXM1, PNP, MRTFA, PLD1, GRN, SIGIRR, GPC1, DENND2D, MFAP2, HERPUD1, ZC2HC1A, MVP, ZNF710, LTA4H, MSRA, TPM1, RAB11FIP4, SERP1, NKG7, SLC39A6, SSR4, WDR11, CSRNP1, NHSL1, SRGAP2B, ARID3A, JUND, NINJ2, RGS10, HTRA3, ABR, TBC1D22A, MAP3K6, ARPC2, UACA, YTHDC1, CACNA2D4, CTNNAL1, FZD6, TXNDC11, SLC17A9, NR4A2, BMP1, KLHL18, PFKFB2, RBMS1, NES, TSC22D4, MTF2, PDPN, PPP2R5A, SAT2, RIPK2, TK1, ENDOD1, PEBP1, PLEC, ERRFI1, RASGEF1B, RAB31, FKBP1B, RAB13, ID2, CTSO, MICOS10, STX11, SPRY1, APOC1, RAP1B, SMIM1, SMIM22, AKAP10, PRELID1, POLG2, RPS14, TFAM, RAMP2, ENTPD1, TYMP, RAI14, GFPT2, MED8, LTB, GNS, DTNBP1, MYO1C, NQO2, FTH1, PDGFRB, FUCA1, EIF5A, CETN2, RCC2, TPST2, OAZ1, BLTP3A, COQ10B, JOSD1, TPP1, SMPD1, FOS, ITM2A, TSLIG3A, MXRA5, ZNF677, GPX1, KIFC3, CISD2, WWC3, RASSF4, YWHAB, RNF11, ZNHIT1, TAB2, CLDN11, DDX24, CDV3, FAM91A1, TPST1, MILR1, ZNF182, NAPA, CCDC146, SLC43A2, TGIF2, SERP2, SLC1A3, CHIC2, GPM6B, PDIA6, PMAIP1, ABCG1, SRA1, MGP, CLDN4, LRRC8C, PARPBP, TMEM106A, JUNB, NCOA7, DNAJB9, GBP4, MATCAP1, SMOX, GPNMB, HACD3, ZNF385A, DYRK2, DBR1, GALNT10, ACSM3, SEC61B, VAMP5, NPL, ABHD2, RGS12, LMAN2, FN1, BLOC1S5, LIMS2, FAM193B, CEPT1, MAFK, TNF, BYSL, TBL3, LAMC1, RRAGD, SPATS2L, UBE2E3, SIKE1, RYBP, ASPHD1, MRPS18B, SREBF1, GAS1, NFKB2, AKIRIN1, OFD1, HAPLN3, CYB5B, ZC3HAV1, SOCS3, SCML1, FNTA, MYL12B, DPH3, SSH3, DAG1, ACTB, SEZ6L2, PANX1, BMP4, MADD, SRPX, CHCHD7, ABHD15, SPSB2, PIK3IP1, TRIP10, DSE, RBMS3, BICC1, NEDD9, CD4, FBLN2, ATP8B2, COX7B, ENY2, LEF1, C19orf25, MAF, LY96, VMA21, PPIB, SARNP, SLC25A5, ID3, FOSL1, GADD45B, MAP1LC3B, ADPGK, DDX41, AP4M1, PLEKHF2, TEX30, NSL1, TPD52L2, PHB2, GABARAP, OSBPL8, DGCR6L, PDIA4, OSMR, PPT1, ATAD1, TCEAL4, VAMP8, TTYH3, SLC7A5, RBM3, CD276, SENP7, GRB2, ALDH1A3, TIMP2, PRELID3B, PRPF38B, PRRG1, ACVR1, NQO1, MAN2B1, RNF145, CHI3L1, IFFO1, ATP6V1A, RUNX2, FRMD6, MAGED2, EHD2, GALNS, MCTS1, DENND5A, DUSP10, WIPI1, ITPRIPL2, HK2, TP53INP1, UBTD1, NFATC3, IRF2BP2, MAP1LC3A, ATG7, ATG4C, SEMA4A, KLF4, LIN54, CCL5, VCAM1, XPR1, CAMSAP1, BGN, SCGB2A1, TUBB4B, RALA, HDAC9, GMPR, SRGAP2, TUBGCP2, ARL3, FGD4, KLF6, ARSB, CDK19, DOLK, MIF4GD, CCL4L2, TMEM45A, DEGS1, HIP1R, RAP1A, CYBA, ETF1, LCOR, IKBIP, GLIPR1, BTG1, TOLLIP, KDM6B, MAFB, MYEF2, PTGIS, WDR45, AP1S2, UAP1L1, PPFIBP2, EGR1, C1orf54, TBCD, PARP1, PTGS2, AIF1, TBC1D14, FLT3LG, CD83, MECP2, PTGR2, PFAS, LAMA5, MAPKAPK3, RALGPS2, SLC44A2, AKNA, EPB41L2, RORA, C1R, CIRBP, FOSL2, NR2F6, ALDH1A1, PODN, DNAAF2, TTC39C, SQSTM1, HOXB2, DAPK3, ID1, KIAA0930, ERO1A, AEBP1, CHN1, CTSC, ATF3, TMEM209, EFHD2, DGKA, H2AC8, SAR1A, MYLK, TRIOBP, KIFAP3, CCDC121, CST7, LAP3, NME1, SOAT1, TES, ELMO2, RHOC, FKBP10, RNF19A, AHNAK, SUSD1, OTUD1, CUTA, TTC28, CLCN7, FBXO38, NANS, PSMA4, CH25H, PKIG, FRMD4A, IER2, HNRNPF, RRP1, UBE2D1, PLIN3, ATP1B1, TIMP1, RAB3IL1, CHPF2, PSMB9, ECM1, CDKN2A, SLC41A2, FXYD1, SLC38A5, IFNGR1, TNNT1, TAP1, EPHB2, GASK1B, MYO1B, RIOK3, FBXO32, TSPAN13, MED27, DISP1, LHFPL2, CLIP4, JAM2, MTHFR, ETV5, MYH10, TRADD, ST3GAL6, NDUFA7, KLHL22, DENND1A, COG4, METRNL, CLK4, SULF2, DLC1, PLXDC2, IRGQ, METTL15, LGALS3, RPS21, CEBPG, TIMM17A, VDR, MFSD12, B3GNT5, PHC2, NAIP, CDIP1, CD68, AGRN, METTL9, KARS1, LSM2, CHERP, DHX30, LSM12, ARF1, SH2D3A, ZFYVE26, FCGR2A, UCHL3, MALT1, ARID3B, EFNA3, CNPY3, CIMAP1B, NFKBIE, MTIF3, GAMT, PNO1, TMEM160, MAP3K2, CNOT6L, PSAP, NOL7, UBE2M, ANG, TRABD2A, PPP2CB, FURIN, TNS1, HVCN1, C1QTNF6, GNAI2, B9D2, PA2G4, FAM20C, NRAS, RHOG, SURF4, RENBP, COL3A1, SNRPB, QRSL1, GALNT6, FASTKD1, DBP, SYTL4, ESR1, ADCY7, PSTK, HEATR3, GPX7, NEDD4L, HUS1, OTUD4, DPM1, SLC35A2, GLT8D2, THBD, TENT5A, SNAI1, GPR183, EPDR1, MAML3, LYN, GARRE1, TMSB15B, SLC39A7, SECTM1, KCNK15, DHRS12, STX6, CD200, KCTD12, DSG2, MFAP4, DNAJC5, SLC7A7, PHTF2, OLFM2, PDXDC1, CLDN1, COX16, SLC29A3, SMPDL3A, ADM, OSBPL11, LCP2, PTTG1IP, COL9A2, PRAF2, SYTL3, RASSF7, MYDGF, SRGAP2C, MCM9, MEST, ARPC5L, MAP2K1, PDLIM1, ANGPTL2, SPEG, RPL38, RBM38, TM4SF1, E2F3, CAPS, RBX1, ZC3H11A, FZD1, CORO1B, CERCAM, HIGD1A, RNF19B, ALDH2, HNRNPA1L2, GYPC, H3-3B, ABL2, CSRP1, CD59, GPR137B, NOL4L, DUSP4, RB1, LRATD1, TNFSF13B, DAXX, ICAM2, ANXA3, UBE2J1, SDC1, IL4I1, OGFRL1, CYP27A1, GNPDA1, PEA15, BLTP1, FAM20A, TMEM176A, FKBP11, FAM162A, ZBTB16, EIF3E, COX7C, MAGED1, RTL8C, GCLM, CLIC2, PIM1, CRISPLD2, DBN1, GPR65, CCDC28B, DAZAP1, TGFB3, NAGK, SLC12A8, SNX8, TMC8, RALGDS, TUBA1C, ZHX3, CMTM3, JUN, SORT1, SGK1, PCSK7, AKAP12, SOCS2, TUBA1B, DIXDC1, HHEX, OSBPL5, SNAPC3, RPGR, MYL9, CNKSR3, DMXL2, SPRED1, RIT1, MBOAT2, CCL3, NDST1, LDB2, RASGRP2, NHERF2, SMYD3, TTC39B, TFIP11, METTL4, VASP, ITGAV, C11orf96, KIAA0586, GBGT1, NFKBIB, ATP6V1B2, RBM8A, P2RY11, RAB10, EIF4A1, CD82, HES1, EGFL7, SMARCB1, ENO2, ZNF544, TVP23B, FAM219A, HSPH1, ATP8B1, GSTM3, SETDB1, TJP2, SORBS1, RGS1, MGAT1, SLC11A1, UBE2T, KIF9, MYO9B, TOMM40L, WSB1, RAB18, TLNRD1, LUZP1, ACTR2, NSD3, APBA2, TNFAIP1, PHLDB1, STEAP1, NFE2L3, CASP8AP2, PXN, CD248, RAB11FIP1, MLLT10, PYCR1, RACK1, SLC39A13, CORO1A, IFI44, MED13L, ATP6V0A1, FXYD3, AKAP13, TANK, CANX, SAE1, ADD3, LRRC59, DYNLT3, MAPK6, THEMIS2, KREMEN1, IL7R, IVNS1ABP, BLVRB, FAM107B, RPS12, RASAL3, CRAT, GBP2, CHST11, CTSK, RNF144B, RNF125, ARL6IP1, ZNF467, MX2, TPBG, COL6A1, TENT2, FARS2, PHAF1, SAT1, PTGER2, LGALS9, OLFML3, CMTM6, SLC35B2, ZEB1, PEX3, PTPDC1, TGFBR2, ITSN2, NPLOC4, BCL6, SNAI2, DCLRE1C, AZIN1, TOMM40, COL1A2, RUNX1, UCP2, IGFBP3, TMEM79, CLK1, AQP3, B4GALT3, STARD10, UXS1, CCND2, RABAC1, CAPZA1, GLRX, KAT7, TNFRSF10D, BAZ1A, ACP2, HSD17B8, SIPA1, KCNN4, COPZ2, TPI1, ARRB1, ITGB5, UPP1, PHF1, MKNK1, CHCHD3, IFI44L, GTPBP4, ZNF184, HSPA6, PLCD3, LACC1, ITPA, FBLN1, HLA-A, APOBEC3G, SKI, EIF4E2, COL5A2, BMPR2, SLC44A1, ZSWIM4, HLA-DMB, PMP22, AKT3, SRRM1, GPATCH4, PPP2R1B, HOXB7, FAM50B, FAM229B, MARCKS, APOL3, LMNA, CBR3, RCAN2, FIGNL1, NR1D1, GLUL, MYO15B, MSN, FAU, OTULINL, PTGS1, EAF2, ATF4, PLEKHB1, CCNE1, HMGN5, DRC11, CAB39, COL6A3, ATP6V1G1, EIF1, ZNF827, PGM3, RNASET2, RNF111, MAP3K3, HSPG2, NINJ1, HECTD2, CCDC186, ACO2, BCL7A, DAP, SLC36A1, RTN4, TSC22D3, FAM227B, PAAF1, PTGFRN, MAP3K13, UNC5B, ARHGAP15, PYCARD, CMPK2, SLC6A6, CERS4, IPMK, ICA1L, HCFC1R1, RUNX3, LAPTM4B, UNG, EPHX1, VIM, ZNF844, CTSA, PRRT3, ILK, MANF, AEN, STK17B, TFPI, RPL35A, KMT2E, VWA1, TICAM1, FKBP1A, MGST2, RPL37, ANAPC7, TGFBI, RNF135, UBAP2, SIRT5, CLIC3, MAD2L2, NDUFA13, PRDX1, NUCB2, CCDC80, ANXA2R, ANKLE2, TESK1, ASS1, FSTL3, TLE3, RAN, CAV2, BTN2A2, MUC1, HOXB3, CYFIP1, ADAR, CRIM1, G6PC3, EXO5, PUM1, AXIN2, PKM, ITM2C, EFNB1, BOLA2B, LPAR6, RPS27A, SLC25A19, IFITM3, ARID5B, CHKA, UBE2L3, DRAP1, RPS6KA1, YIPF3, SSC5D, EGR2, FCHO2, SLC3A2, ITGA5, SH3KBP1, CRIP2, ACSL1, WDR81, DENND4B, EDN1, TCF4, S100A4, RPL30, F2R, ATP6V1F, GRAMD4, GNA13, CCNG1, NACC2, LCN2, RILP, TRAK1, MFSD6, TRIO, PNRC1, ARF3, APOL2, RASSF2, SERPINB9, PNISR, MMP11, NET1, EFEMP1, ALDOA, MCC, IFNGR2, NFKBID, RUMY1, RNF217, TTLL4, TP53RK, ZEB2, CCDC8, EHD1, PNPO, SULF1, CD7, TRIM59, IKZF2, FZR1, SLC25A3, SLC25A25, PER1, EPHA2, CSNK1D, USF2, CDC14A, ZSCAN31, OSR2, CXCL1, ENGASE, TMEM176B, RBM5, MYH9, TMEM165, IGFBP4, APP, SERPINF1, TCEA3, NMB, HOMER1, MOB1A, RASSF1, WTAP, SLC37A1, TGM2, SGPL1, CCDC120, SET, FAP, CNNM4, ZNF124, CTDP1, IGF2BP2, LDB1, ARMC1, ADAM12, GAS7, PIK3R1, CENPU, TPPP3, NXF1, RELCH, B3GAT2, GLIS2, NDUFS2, PEG10, PALMD, H2BC5, FAHD2B, CDKN2AIP, STARD3NL, RCN3, SLC39A1, RNF130, SEC11C, RNF126, MAFF, ARID5A, CPE, FDFT1, TENT4A, SESN2, NFKBIA, FAM114A1, LPAR1, TMBIM4, ARHGAP21, MTSS1, PCBD1, CEBPB, YIF1A, DHRS3, EEF2K, APBB3, ELOA, PPP1R15A, ADA, PIK3AP1, HSP90B1, RGL1, ADAMTS1, ATG16L2, NUCB1, NDUFB7, HLX, ARHGDIA, RDH10, OBSCN, CCDC28A, PIM3, RCAN3, STX16, PPP3CA, UQCRC2, KLF9, CELF1, MAGEH1, ELK3, ATP13A3, NAA10, S100A13, PXK, GOLT1B, UBA6, PRX, UBAP1, C2CD5, GDPD5, OAS1, NFIL3, RAP2B, PLEKHG3, GCLC, DDX21, TBC1D9B, RPS26, RSRC2, DCAF13, EPC1, LDLRAP1, CTSZ, COX7A2, ZNF717, LRRC8D, F3, LSP1, PSMD2, SOD2, DAB2, CC2D1B, DRC9, LIMK2, SLC38A6, PAM, PIK3C2A, THOC3, SLC25A38, EPAS1, NAA50, TLCD5, TMEM208, HINT3, BBLN, OCIAD2, SPNS1, ARHGAP23, SIPA1L1, RGS16, ANKRD28, BACH2, CATSPER2, RANBP1, NKD1, PLAU, TMT1A, CDS1, IER5, HBEGF, KRABD3, CHMP4B, CDC42EP4, NR4A1, RFESD, MLPH, ALCAM, RAB8B, ITPR3, USP53, PDLIM2, FAM13A, CLSTN1, HSPA1A, SELENOM, TOM1, AP2A2, RIN2, ETS2, ASRGL1, SRBD1, UBB, TFG, ARFGEF1, SNX9, PSMC3, TAF13, INHBA, TUBB, SLC43A3, EPSTI1, LGALSL, PMEPA1, ZNF75D, IFI35, UBE2S, TRIM38, GIMAP7, KDELR2, CAPG, RSAD2, CLEC11A, BCL2L1, ZC3H12A, KIAA1671, APCDD1, PRRT2, SNX6, TRAF4, TNFRSF25, TIFA, CHMP1B, RRM2B, PTRHD1, NR2F2, EEIG2, TMEM123, LYL1, BBC3, ENAH, PGM2L1, BACC1, BAD, SRGAP3, TMOD1, H2BC12, LRRFIP1, CNPY4, EGLN3, FBXO17, CEP170, GAA, C2, PIM2, CKS1B, STAT1, CENPW, STAT2, H4C8, IFITM1, IL15, TEX264, LMCD1, ARF4, PLEKHB2, KLF11, CA11, PASK, MOB1B, ITGA6, RELB, WFS1, RARRES1, MAP7D1, ZNF592, NARS1, GORASP2, PTK7, NFIB, MICAL2, SULT1A3, VPS18, PTPRC, FBXL8, CHMP5, ELF1, SARAF, PDLIM3, STOM, ZBTB24, NEIL1, SAMD4A, GYG1, ALDH18A1, GNG2, CXCR4, LANCL2, ABCA1, LEPROTL1, CHST12, MOB3B, GABBR1, CDK2AP1, ANKRD65, MMP2, MRPS26, ALDH3A2, WT1, NAMPT, TSPAN15, PRXL2C, UCK2, H2AZ1, CD99, ZMAT3, TOMM5, NCOA4, MLLT11, GTPBP1, SMG5, ZSCAN9, ECE1, CPEB4, ARHGEF11, DAPK1, MAP3K8, MYL12A, FOXO3, POU2F1, ADAMTS9, RASAL2, MMP14, SLC39A14, PRDM1, GPRC5A, SEC24D, ADAM8, TMPO, RBKS, DUSP14, RHOT2, EIF5A2, CCN1, MRPS12, PSMB6, BAZ2A, PIGBOS1, LSMEM1, PFN2, CXXC5, NAA40, MAPKAPK2, GLA, MIDN, RAB2A, MMP23B, CCDC88A, VPS28, ZNF436, MPP7, LRRK1, ITPRIP, CDKN1C, MAT2A, ZNF292, TET3, NCK2, SLC7A8, P4HB, RAD51C, CFAP68, LAPTM4A, SPHK1, GSTO1, MYO1F, URB1, CITED4, STX7, DNAJB1, EMX2, NEXN, LYPLAL1, ACSL5, AP4B1, TMED2, CASKIN2, IER3IP1, MEF2A, SLC2A3, SUSD3, CDH11, TPM3, YJU2, PLAUR, POLM, USF3, UBE2D3, CLCN5, GEMIN2, ICA1, AGPAT3, ST13, SRSF8, SPARCL1, PLXDC1, GATAD1, DUSP11, SLC22A17, NFKB1, THEM6, HIP1, SGMS1, APOE, ZFYVE21, DCP2, UBE2N, ZDHHC7, TMED9, ZMYND8, ICAM1, LEAP2, FRMD4B, PPP3CC, SERPINB8, IFIH1, PCOLCE, ERGIC3, IRF8, C3, ADAMTS4, HNMT, TMEM18, NABP1, LIPA, CLEC2B, RANBP3, PPP1R13B, HEXIM2, DYNLT2B, MYD88, CYP1B1, DRAM1, KRABD4, RGCC, CLU, ARHGAP31, BCL7B, DBI, SGCB, ING4, LTBP1, C11orf71, DNAJB11, TNIP1, ETHE1, ZFAND2A, FOSB, CNDP2, STX5, ARMH3, VOPP1, GAPDH, ARRDC3, RBM7, B3GNT9, UQCRB, RAB5IF, CYRIB, GNAI3, RHOA, FAM3C, SLC15A4, TRIB1, MAP2K3, CARD8, PRC1, FMNL2, TSPAN12, REST, KDELR3, NOP16, SYNE2, PGAP6, ITGA4, ALDH3B1, MTREX, ANPEP, AP1S3, WRNIP1, FDX1, FKBP14, CREB3L2, GLI4, IRF7, CYCS, ZNF516, RAC1, NPC2, NAV1, WDR77, SFXN3, BTG3, GSTO2, AQP1, IP6K2, SERTAD1, GM2A, MRPL39, CTSL, CMSS1, SKP1, KIF22, ISLR, OSER1, RAB7A, EME2, NUP214, ATP2B4, CPVL, NPDC1, FAM43A, WDR37, FAM89A, HDAC7, C12orf57, CEP78, OSTC, GIMAP1, RPL24, FRAT2, MACROH2A1, TSC22D1, CD63, MYC, YIF1B, PAK1, EPB41L3, TSKU, MTHFD2, PPP1R11, STT3A, MRM2, SMTN, APOL1, BATF3, DAPK2, BRI3, ZFHX3, ZHX1, TMED3, METTL1, BTN3A1, ITGA1, DERL3, POT1, BIRC3, PISD, DSTN, TCF7, MAP1B, SNRNP48, UBALD2, YRDC, CCDC85C, PTPN23, CELF2, MFSD2A, SLC25A44, ZBTB14, CDC42, DOCK10, BCAM, RBL1, FZD7, RGS2, LPCAT2, PIGT, DCP1B, PLCB4, CD44, PRRX1, SPART, OLFML2B, INTS6, CTHRC1, MPDZ, LMF2, TRAF3, SKAP2, GGA2, S1PR1, CDKAL1, RAB1A, HEXIM1, THBS2, ICOSLG, DDIT3, NAB1, DICER1, CSE1L, TSPYL2, RAB32, LGALS1, TCF7L1, DENND2C, CEBPZOS, AK4, SOX4, TCN2, RCAN1, MMS22L, PLOD1, EEPD1
